Gene lists read by software from the paper's tables and supplementary files (Rummagene). Names were converted to human gene symbols, whatever the organism studied; row order is not kept.

Genes (410): AACS, ABCC3, ACADVL, ACBD6, ACCS, ACP5, ACSL1, ACTB, ACTN4, ACVR1, ACVR2A, ADAM19, ADAM8, ADAM9, ADAR, ADARB2, AHNAK, AHRR, ALCAM, ALDOA, ALOX5, ANAPC16, AP1B1, APBA2, APOL2, ARHGAP24, ARL17B, ARSG, ASPH, ATF3, ATP13A3, ATP2B4, ATXN1, B2M, B3GNT5, BCL6, BICDL1, BTG1, C1orf162, C1orf21, C3AR1, C6orf62, CCL2, CCL24, CCL3, CCL5, CCND3, CCR5, CD101, CD163, CD163L1, CD300A, CD44, CD83, CD84, CD9, CDHR3, CDKN1B, CELF2, CEMIP2, CHD3, CHST12, CLEC12A, CLEC2D, CMKLR1, CNN2, CORIN, CPED1, CPM, CPNE8, CRIM1, CRISPLD2, CTSH, CTTNBP2, CXCL16, CYP27A1, CYRIA, CYTH4, DDIT4, DDX3Y, DDX60, DDX60L, DENND1B, DENND6A, DHFR, DNAJA1, DTX3L, DUSP1, DUSP6, DYRK2, EEIG1, EIF2AK2, ENTPD1, EPB41L3, EPSTI1, EREG, ERGIC1, ETS2, EVA1C, EVL, FAM20C, FBXO32, FCGR2A, FCGR2C, FCHO2, FCMR, FCN1, FCRL3, FGD2, FGD4, FKBP5, FLNA, FLRT2, FLT3, FMN1, FN1, FOXN2, FPR3, FUCA1, GBP4, GBP5, GCNT1, GK, GLCCI1, GPR174, GPRIN3, GSN, GSR, H1-4, HADHB, HELZ2, HERC5, HERC6, HFE, HIPK2, HIVEP2, HLA-A, HLA-C, HSD17B4, HSH2D, HSPA8, IER3, IFI44, IFI44L, IFI6, IFIH1, IFIT2, IFIT3, IFNGR1, IFNGR2, IL13RA1, IL18R1, IL1B, IL2RB, IL2RG, IL4I1, IL6ST, IL7R, INSIG1, IQGAP2, IRAK3, IRF1, IRF9, IRS2, ISG20, ITGAL, ITGB1, ITGB2, ITSN1, JADE3, JAKMIP2, JDP2, KCNE1, KDM5D, KIAA1671, KLF9, KLRK1, LACC1, LAIR1, LASP1, LCP1, LDLRAD4, LGMN, LIPA, LMO7, LSP1, LTA4H, LTB, LYST, MAGED1, MAML2, MARCHF3, MARCKS, MCTP1, MECP2, MEIKIN, MFSD1, MFSD12, MITF, MMP9, MOB3B, MOV10, MRC1, MRPS6, MS4A6A, MS4A6E, MSR1, MT-ND4L, MT-ND6, MX1, MX2, MYO1E, MYOF, NCK2, NDFIP1, NELL2, NFATC2, NFIA, NFKBIA, NFXL1, NHSL1, NLRC5, NMT2, NR1D2, NR3C1, OAS1, OAS2, OAS3, OASL, OSBPL1A, OSBPL5, PALM2AKAP2, PARP12, PARP14, PARP9, PBX4, PBXIP1, PCBP1, PDE4D, PDK4, PEA15, PEAK1, PELI1, PER1, PGD, PIK3IP1, PLA2G4C, PLBD1, PLCB1, PLEKHO2, PMFBP1, PML, PNPLA7, PPP1R16B, PPP1R9B, PRCP, PRDM1, PRKAR1A, PRR5L, PSD3, PSTPIP2, PTPN22, RAB11FIP4, RAB7B, RASAL1, RASAL2, RASGRP1, RASGRP3, RASSF4, RBMS1, RCBTB2, RCSD1, RETREG1, RGCC, RHOU, RIGI, RIN2, RNASE1, RNF144A, RNF144B, RNF157, RNF175, RNF213, RPL15, RPL19, RPS4Y1, RSAD2, S100A9, S1PR1, SAMD3, SAMD9, SAMD9L, SASH1, SAT1, SCML1, SDC2, SEMA4D, SEMA6B, SEPTIN9, SERINC5, SERPINB2, SESN1, SETBP1, SFMBT1, SGK1, SH3PXD2B, SH3RF3, SIPA1L2, SIRAL2, SIRPA, SIRPB2, SLA, SLAMF7, SLAMF8, SLC11A1, SLC11A2, SLC1A3, SLC2A9, SLC36A1, SLC38A2, SLC5A3, SLC7A11, SLC7A7, SLC9A9, SLCO2B1, SLFN12L, SLFN5, SMAP2, SNTB1, SNX10, SNX9, SPIDR, SPON1, SPON2, SPRED1, SPTAN1, SPTBN1, SRC, SRGAP1, SSBP3, SSH2, ST3GAL2, ST3GAL5, ST3GAL6, ST6GALNAC3, ST6GALNAC6, ST8SIA1, ST8SIA4, STAB1, STARD13, STX4, SUN2, SVIL, SYNGAP1, SYTL3, TAF4B, TAFA2, TALDO1, TBC1D16, TBC1D2B, TBXAS1, TDP2, TENT5A, TGFBI, TGFBR3, TIGIT, TLE1, TLR2, TMEM176B, TMEM39A, TMIGD3, TMSB10, TNFRSF11A, TNFSF8, TNS1, TPRG1, TPST1, TRAF1, TRANK1, TRIM25, TRPM2, TRPS1, TSC22D3, TSPAN14, TSPOAP1, TTC39C, TXK, TXNIP, TXNRD1, UPP1, USF1, USP9Y, UTY, VCAN, VIM, VIPR1, VSIG4, VSIR, WDR27, XAF1, XCR1, YBX3, YPEL2, ZBTB16, ZC3H12D, ZCCHC2, ZFAT, ZFP36, ZFP36L2, ZNF804A
Column: mmc3.xlsx-Table_S3A_male-Gene; mmc3.xlsx-Table_S3B_female-Gene

Genes (430): AACS, AAMDC, ABCA1, ABCC5, ABHD12, ACSL1, ACSS2, ADA2, ADARB2, AGO4, AHNAK, AHR, AIF1, ALDH2, ALOX5, ANXA1, AP2M1, APLP2, APMAP, APOBR, ARHGAP30, ARHGDIB, ARHGEF11, ARL17B, ASAH1, ATP6V1G1, ATP8B4, ATRN, B2M, BLVRB, BMF, BNIP3L, BST2, BTN3A2, C17orf67, C1orf162, CALM1, CALM2, CALM3, CAMSAP2, CAPN3, CASP1, CAT, CCDC170, CCL2, CCR2, CD101, CD14, CD163, CD163L1, CD300A, CD302, CD36, CD4, CD68, CD86, CD9, CDHR3, CDK5RAP3, CDKN1B, CENPP, CEP128, CEP295, CGAS, CHN2, CIAO2A, CITED2, CKLF, CLEC5A, CLEC7A, CLMN, CMKLR1, CNDP2, CNOT8, COL23A1, CORIN, CPED1, CPM, CPVL, CREB5, CREBL2, CRKL, CRTAP, CRYBG1, CSF1R, CSF3R, CTSB, CTSS, CTSZ, CXCL1, CXCL3, CXCL5, CXCL8, CYBB, DAPK1, DCP2, DDX3X, DISC1, DNAAF9, DNAJB1, DOT1L, DPYSL2, DUSP10, DUSP16, EEF1A1, EEF1G, EEF2, EEPD1, EIF2AK2, EIF4EBP2, EMC10, EPHA4, EPHB2, ERCC6, EREG, EVI2B, F11R, FAM13A, FCGR2A, FCGR2C, FCGR3A, FCHO2, FCN1, FEM1C, FGD4, FGL2, FLI1, FN1, FPR3, FTL, FUCA1, GAB2, GABARAP, GAPT, GASK1B, GCA, GCNT1, GIMAP1, GIMAP4, GIMAP7, GIMAP8, GLIPR1, GNAI2, GPI, GPNMB, GPR132, GPR141, GPR183, GPX1, GRN, GYS1, H2AZ2, H6PD, HERPUD1, HEXB, HFE, HLA-A, HLA-C, HLA-DMB, HLA-DPA1, HLA-DPB1, HLA-DRA, HLA-DRB1, HLA-DRB5, HMOX1, HNMT, HNRNPA1, HNRNPUL2, HPS5, HSD17B4, HSDL2, HSP90AA1, HSPA8, IFI30, IFI44, IFI6, IFIT3, IFNGR1, IL10RA, IL1B, ING4, INO80E, INSIG2, IQGAP1, IQSEC2, IRF2, IRF3, ITSN1, JAML, KCTD12, KIAA0513, KLF7, LAT2, LEPR, LGMN, LMO2, LPAR6, LRMDA, LRP1, LRRC8D, LST1, LTA4H, LY86, LYZ, MAML3, MAP3K3, MARCHF1, MAT2B, MBD1, MBNL2, MBOAT1, MGAT1, MIS18BP1, MLEC, MMP9, MNDA, MOB1B, MPEG1, MPP1, MR1, MS4A14, MT-ND4L, MTMR10, MX1, MXI1, MYL12A, MYL12B, NAGK, NAIP, NCEH1, NCF4, NCKAP1L, NEK4, NFIA, NFXL1, NFYA, NHS, NHSL2, NIPAL1, NLRC4, NPC2, NPL, NR1D2, NRG1, NUBP1, OAS1, OAS3, OAZ1, OAZ2, OGFRL1, OLFML2B, OSBPL1A, OSBPL3, OTULINL, P2RY6, PABPC4, PARP14, PBXIP1, PCBP1, PCNP, PDK4, PECAM1, PELI2, PGPEP1, PHACTR1, PI4K2B, PIK3R1, PIN4, PLXDC2, PPCDC, PPIB, PPM1L, PPP1CB, PPP1R15A, PPP1R21, PPP1R9B, PPP3CA, PPT1, PRCP, PRKAR1A, PRKX, PSAP, PSTPIP1, PTGFRN, PTMA, PTTG1IP, PYGB, RAB21, RAB8A, RAP1GAP2, RAP2B, RASSF1, RASSF2, RASSF3, RBM3, RCBTB2, REPS2, RFC3, RFLNA, RGS12, RGS2, RMND5A, RNASE1, RNASET2, RNF125, RNF217, RPL11, RPL12, RPL13, RPL15, RPL19, RPL23, RPL27, RPL34, RPL35A, RPL37A, RPL8, RPLP2, RPS11, RPS14, RPS15A, RPS17, RPS19, RPS20, RPS23, RPS24, RPS26, RPS27, RPS28, RPS3A, RPS7, RPS8, RRM2B, S100A4, S100Z, SAMHD1, SASH1, SCP2, SEMA6B, SERF2, SERPINB1, SERPINB2, SETDB2, SFT2D1, SGK3, SHTN1, SIDT2, SIGLEC1, SIRAL2, SIRPB1, SIRPB2, SLC15A3, SLC25A19, SLC25A24, SLC27A1, SLC2A9, SLC35A1, SLC37A2, SLC39A10, SLC7A11, SLC7A8, SLC8A1, SLFN11, SLFN5, SORL1, SPECC1, SPICE1, SPON1, SQSTM1, SRGAP2B, SRGAP2C, SSB, STAB1, STARD13, STK38L, STOM, SULF2, SYK, SYTL2, TASL, TBC1D4, TENT5A, TESK2, THBS1, TICAM2, TIMP2, TIPARP, TLR4, TLR8, TM6SF1, TMEM154, TMEM167A, TMEM170B, TMEM242, TMOD2, TMSB10, TMSB4X, TNFRSF11A, TNFRSF1A, TNFSF10, TNS1, TPCN1, TPT1, TRIM4, TRMO, TRPM2, TSC22D3, TXNIP, TYROBP, UBB, UBXN11, USF1, USF2, USP53, UTRN, VSIR, XAF1, ZBED1, ZBTB16, ZDHHC7, ZEB2, ZFAND5, ZFHX3, ZNF254, ZNF395, ZNF397, ZNF581, ZNF589, ZNF700, ZNF710
Column: mmc5.xlsx-Table_S5A_males-Gene; mmc5.xlsx-Table_S5B_female-Gene

Genes (7): FKBP5, FLT3, IFI44L, IL1B, SH3PXD2B, TMIGD3, ZBTB16
Column: mmc14.pdf-0-VSIG4

Paper: PMC13576718
